Paper: PMC8405630
Source: Rummagene, which extracts columns of genes from supplementary tables. Genes are given as human symbols even where the study used another organism, and not in the table's order.

Column: 41392_2021_Article_728.nxml--Ribosomal_protein
Caption: RP-encoding genes are highly associated with genetic diseases such as ribosomopathies and cancer (Table **1**)  Ribosomal proteins and human diseaseDevelopmental diseaseRPS7RPS10RPS14RPS15RPS15ARPS17RPS19RPS20RPS23RPS24RPS26RPS27RPS28RPS29RPSARPL3LRPL5RPL9RPL10RPL11RPL13RPL15RPL18RPL21RPL22RPL23ARPL26RPL27RPL31RPL34RPL35RPL35ARPL36
Genes (33): RPL35A, RPL11, RPL36, RPS26, RPL9, RPL3L, RPL26, RPS10, RPL18, RPL15, RPL23A, RPS7, RPL5, RPL10, RPL13, RPL35, RPS20, RPS14, RPS29, RPL34, RPSA, RPS17, RPS23, RPS15, RPL27, RPS28, RPS15A, RPL22, RPL21, RPS19, RPS27, RPL31, RPS24
